Paper: PMC12489880
Source: Rummagene, which extracts columns of genes from supplementary tables. Genes are given as human symbols even where the study used another organism, and not in the table's order.

Column: ICS-47-793.nxml-TABLE_1-Drug_targets
Genes (10): CYP19A1, MMP2, NOX4, NMUR2, CD38, PPARG, AKR1B1, PTGS2, PPARA, CA2

Column: ICS-47-793.nxml-TABLE_1-Unnamed_3
Genes (10): BRD4, ATM, KDM4E, BRD2, APEX1, CDK1, PRKCD, HDAC1, AURKB, PARP1

Column: ICS-47-793.nxml-TABLE_2-STP_GC
Genes (8): GSK3B, TERT, TNF, BCL2, MMP2, MMP9, NQO2, PPARA

Column: ICS-47-793.nxml-TABLE_2-Literature
Genes (8): SIRT6, CELA1, TYR, SIRT1, FN1, HYAL1, LAMA5, MMP1

Column: ICS-47-793-s002.xlsx-E3_SwissTargetPrediction-Protein_target
Genes (157): MMP13, ADORA2A, NR1I3, NR1H3, CA5A, GLI2, CYP2C19, TERT, IL2, CNR2, KCNA5, FLT4, BCHE, SQLE, CA5B, KDR, HDAC1, HRAS, CA8, EIF4A1, FABP2, PPARD, KDM4E, ALOX5, SHH, FAAH, FFAR1, ESR2, PRKCA, GLRA1, GSK3B, AR, ILK, ELANE, CDC25B, CYP17A1, HTR2A, CYP2A6, AKR1B1, PSEN1, FABP5, ADORA3, NPC1L1, ADRA2A, CA13, PGD, ERBB2, P2RX3, SREBF2, POLB, CYP1B1, GPR35, CTSK, IDO1, RBP4, TLR4, DYRK1A, AKT1, SRD5A1, CA4, TOP2A, EBP, NOX4, SLC5A1, ESRRG, CA12, SLC5A2, HSD11B1, MAOA, PHLPP1, PTPN1, CHRM2, NMUR2, MAOB, EGFR, AVPR2, CA3, CA14, FABP3, PPARG, VEGFA, CNR1, CD38, TAS2R31, TYR, PRSS1, DNM1, SLC6A3, SLC6A2, CA7, TSPO, PPARA, TRPV1, NQO2, ADORA1, PTGS1, PDGFRB, CA1, IGF1R, CYP1A2, RORC, MMP12, SLC6A4, TAAR1, PGF, SIGMAR1, UGT2B7, LSS, MMP9, PTGS2, ADA, HSD17B1, ACHE, PYGL, ABCC1, PTPN2, MAPT, EPHX2, ATP12A, PTPRF, RPS6KA3, SHBG, TNF, DAO, SLC5A4, FLT3, APP, CYP19A1, HSP90AA1, GPR18, PTGES, XDH, PGR, F2, PNP, CYP51A1, ABCB1, CA2, MET, CA9, BCL2, ADRA2C, PSMB5, SLC16A1, HCAR2, MAPK14, SLC28A3, BACE1, DNMT1, CDC25A, HMGCR, CA6, ESR1, AKR1B10, GLI1, MMP2, FABP4

Column: ICS-47-793-s002.xlsx-E4_EpigeneticTargetProfiler-Epigenetic_target
Genes (43): HDAC1, KDM1A, HDAC10, DAPK3, ATM, HDAC8, BRD3, JAK2, HDAC7, KDM4E, BRD4, AURKA, EZH2, AURKB, HDAC6, PRKCB, CREBBP, KDM4C, PRKDC, HDAC11, PARP2, PRKCD, CDK1, PARP1, CHEK1, KDM6B, APEX1, BRPF1, HDAC2, APEX2, RPS6KA5, CARM1, CDK2, USP7, KDM5A, PKN1, TOP2A, KDM4A, BRD2, EP300, CDK5, HDAC3, HDAC4

Column: ICS-47-793-s002.xlsx-E5_GeneCardSkinAntiAgeingTarget-Gene_Symbol
Genes (91): HLA-B, NFKB1, MAPK1, SLC25A27, SIRT1, TNF, CAT, NQO2, KIR3DL1, TP63, KIR2DS1, CALCA, MSTN, SIRT3, HLA-C, GLUL, MMP9, GSK3B, BGLAP, NFE2L2, GDF11, KIR2DS2, HSPA4, PPARA, ADM, FGF21, RGN, IGF1, KIR2DS4, DMP1, KIR2DL2, PTGES3, KIR3DL3, HLA-DRB1, KIR3DS1, IL17A, EGR1, TET2, KIR2DL1, FBN1, SIRT2, CRH, SOD1, TERT, NFKBIA, CREB3L2, ELN, MTOR, AGTR1, CPT1C, SPR, CDK5, KIR2DS3, SST, CNDP1, KAT2A, SOD2, GUSB, CTNNB1, TPH1, KIR2DS5, HSPA8, KCNA2, PRDX5, TRPV6, BCL2, ENOX2, KIR2DL5A, MMP2, MMP3, L1TD1, CDKN2A, HLA-A, CRABP2, KIR2DL4, AANAT, POU4F1, GH1, SEC23A, HSPA1A, KL, MMP14, JUN, FGF23, KIR3DL2, MMP1, SIRT4, SGCB, TGFB2, SOD3, SIRT5

Column: ICS-47-793-s002.xlsx-E7_STP_PlantSeedComponents-Predicted_target_top_6_hits; ICS-47-793-s002.xlsx-E7_STP_PlantSeedComponents-Unnamed_4
Genes (45): CA14, CA12, BCL2, HMGCR, CA2, ACHE, CA13, CYP11B1, DNMT1, PTGS1, CDK2, CA6, AKR1B1, MTOR, GAA, PDK1, APP, CYP1B1, NMUR2, GSK3B, CA3, VEGFA, MAPT, PGD, HPSE, CYP1A1, NQO2, DRD2, FUCA1, CHRNA7, NFE2L2, CA9, CA5B, CA7, CA1, ADRA2C, ABCB1, TERT, ADRA2A, FGF1, MAPK14, SLC6A2, CYP1A2, AMPD3, PTGDR2

Column: ICS-47-793-s002.xlsx-E7_STP_PlantSeedComponents-6_common_targets_in_SwissTargets_and_Gene_cards_for_plum_seed_extract
Genes (6): TERT, NFE2L2, NQO2, MTOR, GSK3B, BCL2
